Paper: PMC4216369
Gene lists read by software from the paper's tables and supplementary files (Rummagene). Names were converted to human gene symbols, whatever the organism studied; row order is not kept.

Column: 12885_2014_4957_MOESM12_ESM.xls-Sheet1-Unnamed_3
Caption: most highly connected miRNAs (n = 75) used to derive the network (Additional file **12**)  Additional file 12: miRNA and predicted mRNA targets comprising Figure 3 . (XLS 78 KB)
Genes (358): STX16, PLEKHG3, ZBTB11, YPEL5, CKMT2, ZNF354C, CYCS, CALCRL, RND3, EVI2B, ASPM, TPD52L2, MEGF11, KIF11, CCR7, BTK, CCND2, PTN, SC5D, PER1, FOXM1, HLF, ENPP4, CRK, PELI2, RER1, RUNX1T1, PGBD5, ABCE1, SMC1A, ATRX, CCDC71, CCNA2, EZH2, PLEKHA7, CCDC62, SNX19, MYT1L, TRA2A, ZNF800, ATAD2, BZW1, CSF1, BHMT2, CADM1, KCND2, JARID2, SMC2, CALCB, MAP4K3, BUB1B, ITM2A, PLEKHA5, RIF1, CHD4, NSMAF, RSBN1L, CCDC6, APCDD1, MYH11, ABCA10, ASB6, FGF18, MELK, RGL1, STIM1, MCM3AP, ZNF83, GNPTAB, XBP1, TLE4, PAK1IP1, SPRED2, IRF2BP2, CKAP2, EP300, PCNA, HDDC3, TARDBP, MYLK3, ADCY9, MYCN, ENY2, KIF2A, MAF1, PURB, PTK7, RHOH, CDC7, DISP3, JCHAIN, CENPL, MAFG, RUNX1, CRBN, ERBIN, PLEKHG4, TIMM17A, NPTN, MAP1A, ZNF341, PIGC, AUP1, UBL3, KLF6, ABI2, NECTIN2, TRPC5, SNX13, MYCBP, SNX15, ECT2, CLPX, PLEKHA6, DMD, ESPL1, TBL1XR1, BCL2L11, SHCBP1, CNGB1, CALCOCO2, SIDT2, GTF2H2, CNN3, SPRED1, VLDLR, ENPP6, SIAE, ZNF711, CKAP4, TRIOBP, LRIG2, FNDC1, FOXRED1, PARP1, RAB6A, EIF1, SAP18, LRIG1, SMAD3, KLHL3, SNRPA, ATPAF1, HMGB2, ZNF319, PLEKHA3, RBL2, EPHB1, ZNF326, HMGA2, GNS, S100PBP, ANGPT1, MCM6, ZNF831, FGFR2, ACTR1A, MEF2C, SNX1, FBN2, HELLS, NFIX, TIMP2, CNTFR, PLEKHH3, MAP4K4, STIM2, ATN1, SMOX, MYCL, ZNF37A, HIF1A, GATAD2B, ARL4A, API5, EIF1B, SPAST, DKK1, TIMD4, SCNN1A, PDCD4, ACTR10, CREB3L3, ENPP2, AGFG1, KCND1, HIF1AN, ACTA1, TPD52, ZBTB10, GPATCH11, WASF1, KLHL31, EDIL3, MARK2, RBM12, PLEKHJ1, CHKA, NFYB, ARID2, TMF1, DTL, SENP5, NTRK3, ZNF367, PDE7A, DPP4, KIF4A, PHTF2, SH3BGR, TIMP3, ITCH, HMGCLL1, ITSN1, SF3B1, EGFL6, FEZ2, IRF2, ZNF365, PAFAH1B1, FERMT2, HLTF, ZMYM2, INSR, PARP11, LPIN2, NID1, CXCL8, CALCR, GRB2, LIN7C, AASS, CCND1, MYLK, MARK1, ASRGL1, APC, LMLN, ABCA1, MAP4, STX1A, PLEKHH2, ZSCAN31, MEGF10, STMN2, HBEGF, FYCO1, IMMP2L, HPRT1, AMFR, CDC73, EIF4A2, WEE1, ZNF3, PSME4, BCL2L2, TIMM8A, KLHL7, PLEKHB2, TIA1, CCNB1, CYB561D1, HDAC2, SNX16, CCNE2, PRELID2, PAFAH1B2, IL16, ZNF354A, IBTK, EGFR, BCL2, ERMP1, CHD2, RSBN1, IRS1, ZNF343, NFIB, ILF3, PHB1, ANGPT2, DTNA, TRIM8, RAF1, KLHL32, FOSL1, E2F1, PPME1, MYCBP2, MEGF9, ERBB3, RUNX3, PSRC1, MCTP2, MAFK, MMP24, CRKL, RBPMS, EHMT2, NMT2, FURIN, CCDC73, ID2, MAP4K5, MEGF6, ACTR1B, ZNF81, PLK4, SH3BGRL3, PLEKHA1, DNMT1, PLEKHG6, DDX17, MAFB, SHMT2, VKORC1L1, TIMM17B, CYB5B, STXBP1, CBX3, GTSE1, E2F3, RRP15, TRIO, PPRC1, TGIF1, EZH1, ANXA4, NECTIN1, NR1D2, PARP12, GULP1, BUB3, CYB5R4, TMC5, HLA-DPB1, SRGAP1, ZNF304, ATL2, PLEKHH1, BMP2, ZNF398, CUL4B, PLOD2, RBPMS2, MAF, RAB4A, EVL, ATAD2B, SON, TANC2, BMP2K, ARF4, ZNF318, CEP70, LMNB2, LARP1, NID2
